Gene lists read by software from the paper's tables and supplementary files (Rummagene). Names were converted to human gene symbols, whatever the organism studied; row order is not kept.

Genes (6): CDKN2B MTAP NF2 TERT PTEN CDKN2A
Column: fmed-12-1572632.nxml-Table_1-Gene

Genes (14): TIMP3 KLC1 FMR1 HMBOX1 PLEKHH2 MYH10 PRRC2B STRN DCTN1 VCL CLIP1 FLNA ERC1 EML4
Column: fmed-12-1572632.nxml-Table_2-Sex

Genes (9): VCL PLEKHH2 EML4 CLTC PPP1CB HMBOX1 ERC1 FMR1 AK5
Column: fmed-12-1572632.nxml-Table_2-Fusion_Partner

Paper: PMC12129999
